Paper: PMC3412851 (part 2 of 9)
Source: Rummagene, which extracts columns of genes from supplementary tables. Genes are given as human symbols even where the study used another organism, and not in the table's order.

Column: pone.0042377.s012.xls-104T_vs_104N_up-Unnamed_11
Caption: the matched normal tissues, while an average of 1743 mRNAs (range from 1081–2140) down-regulated (**Table S12**)  Differentially Expressed mRNAs.(XLS)  Click here for additional data file
Genes (1621): A4GALT, AAMP, AAR2, ABCC3, ABCF2, ABHD12, ABI1, ABI3, ACAN, ACAP1, ACD, ACKR1, ACOT8, ACTL10, ADA, ADAMTSL4, ADCY7, ADGRB1, ADISSP, ADM, ADORA1, ADORA2A, ADORA3, ADPRS, ADRA2C, AEN, AFTPH, AGAP3, AGBL5, AGRN, AGT, AHNAK, AIDA, AIRE, AKAP14, AKT1S1, ALLC, ALPI, ALPK2, AMDHD2, AMER1, AMIGO1, AMIGO3, AMOTL2, ANGPTL4, ANKFY1, ANKHD1, ANKHD1-EIF4EBP3, ANKRD16, ANKRD36, ANKRD37, ANKRD39, ANKRD49, ANO1, ANTKMT, ANXA4, AP1S2, AP4S1, AP5S1, AP5Z1, APLN, APOBEC3F, APOBR, APOC1, ARFRP1, ARHGAP42, ARID3B, ARL17A, ARL2BP, ARL4C, ARPC1B, ARRB2, ARV1, ARVCF, ASB1, ASB7, ASCC3, ASCL2, ASGR1, ASIP, ASNS, ASPHD1, ASPRV1, ATAD3B, ATF5, ATG16L2, ATOSB, ATOX1, ATP2C1, ATP6V1C1, AUTS2, B3GALT6, B4GALNT4, B4GALT3, B9D1, BABAM2, BAK1, BASP1, BATF2, BAX, BBS7, BCKDK, BCL2, BCL2A1, BCL2L11, BCL3, BCL6B, BFAR, BICD1, BLOC1S3, BLZF1, BMP2, BMP2K, BNIP3L, BRD7, BRWD1, BST2, BTBD2, BTBD7, BTN3A1, BTN3A2, BTNL3, C10orf71, C11orf68, C16orf46, C17orf107, C17orf67, C19orf38, C19orf47, C1QA, C1QB, C1RL, C1S, C1orf162, C1orf35, C1orf54, C1orf74, C2orf68, C3AR1, C3orf70, C5orf15, C8G, C8orf58, C9orf50, CALHM6, CALU, CAMK1D, CAMKK1, CAMKK2, CAP2, CAPG, CAPN12, CAPN15, CARD10, CARD16, CARD9, CASKIN2, CASP1, CASP7, CAST, CATSPER2, CAVIN1, CAVIN3, CBLN3, CBR3, CBX3, CBX4, CBX6, CBX7, CCDC102A, CCDC107, CCDC127, CCDC159, CCDC183, CCDC61, CCDC74A, CCDC74B, CCDC85B, CCDC87, CCL20, CCL3, CCL3L1, CCL3L3, CCL4L1, CCL5, CCND1, CCND2, CCNF, CCNJL, CCR1, CCR10, CCR2, CCS, CD164L2, CD24, CD247, CD248, CD27, CD36, CD3D, CD3E, CD40, CD52, CD6, CD69, CD74, CD93, CDC14B, CDH23, CDK2AP2, CDK5RAP3, CDKL3, CDPF1, CDT1, CDYL2, CEBPA, CEBPB, CENPB, CENPK, CENPW, CEP170, CES2, CES3, CETN3, CFAP184, CFAP251, CFDP1, CFH, CFLAR, CGB2, CHAF1A, CHKA, CHKB, CHM, CHML, CHMP1A, CHRNA2, CHST1, CHST10, CHST12, CHST13, CHST14, CHST2, CHST8, CHTF18, CHTF8, CIART, CIB2, CIC, CIMAP1B, CKS2, CLASRP, CLDN23, CLEC14A, CLEC18C, CLEC1B, CLEC4M, CLEC7A, CLIC1, CLIC3, CLMB, CLSTN3, CLU, CMC4, CMSS1, CNNM2, CNOT4, CNPPD1, CNTRL, CNTROB, COASY, COL23A1, COL5A3, COL6A2, COMMD1, COMMD4, COMT, COPZ2, CORO1A, COX4I2, COXFA4L2, CP, CPLANE1, CPLANE2, CREB1, CRELD2, CRIP1, CRKL, CRYBB2, CSAD, CSF1, CSF3R, CSNK1D, CST7, CSTF3, CSTPP1, CTAGE9, CTDSP1, CTIF, CTRL, CTSF, CTU1, CTU2, CUX2, CWC22, CXCL1, CXCL16, CXCR6, CXXC5, CYB561D1, CYB5R1, CYB5R5, CYBC1, CYGB, CYP26B1, CYP2J2, CYTIP, D2HGDH, DAB2IP, DACT3, DARS1, DCAF16, DCTN5, DCUN1D3, DDIT4, DDRGK1, DDX18, DDX27, DDX39A, DDX6, DEAF1, DEDD2, DEF6, DEGS1, DEK, DENND1A, DENND1B, DENR, DEPDC5, DEPP1, DGCR6, DGCR6L, DGKQ, DGUOK, DHCR24, DHFR2, DHRS13, DIAPH2, DIDO1, DIP2A, DIPK2B, DLGAP5, DLX4, DNAAF19, DNAJB12, DNAJB5, DNAJB6, DNAJC13, DNAJC30, DNAJC5, DNMT1, DNPEP, DOC2A, DOK1, DOK2, DOK3, DOK4, DPCD, DPEP2, DPM2, DRAM1, DRC3, DRD4, DRG1, DTNBP1, DUS2, DUSP14, DUSP18, DUSP2, DUSP23, DYNC1I2, DYNC2LI1, DYNLRB2, DYNLT1, DZIP1L, E2F2, E4F1, ECE2, EDA, EDF1, EDN2, EFHD2, EFNA3, EGFL7, EGFR, EGLN3, EHBP1, EHD2, EID2B, EIF2S2, EIF3B, EIF3D, ELF1, ELF2, ELL, ELMO1, ELOF1, EMP3, ENDOD1, ENKD1, ENO2, ENPP3, ENSA, EOLA1, EOMES, EPHB6, EPSTI1, ERAP1, ERCC3, ERGIC1, ERI2, ERICH1, ESPNL, ETV6, ETV7, EXOC3, EXOC3L4, EXOC8, EXOSC5, EXOSC6, F2RL3, F8A1, FABP5, FADS3, FAHD1, FAM110C, FAM133B, FAM174C, FAM219A, FAM222B, FAM234A, FAM241A, FAM241B, FAM43A, FAM50A, FAM53B, FAM78B, FAM90A1, FAM91A1, FANCD2, FARSB, FBL, FBRS, FBXL16, FBXL7, FBXL8, FBXO15, FBXO27, FBXO41, FBXO46, FCER1G, FCHO1, FCHSD1, FEM1C, FEN1, FERMT3, FGF19, FGFR4, FHIP2A, FHL1, FHL3, FIGN, FIGNL1, FIGNL2, FKBP11, FKBP1A, FKBPL, FLNA, FLT1, FLT3LG, FLT4, FLYWCH1, FOSL1, FOXD2, FOXD4, FOXD4L1, FOXD4L3, FOXD4L6, FOXF1, FOXK1, FOXL1, FOXS1, FPR1, FPR2, FPR3, FRMD8, FRZB, FSAF1, FSCN1, FUT4, FXYD6, FYN, FZD4, FZD5, FZR1, GABARAP, GABPB1, GADD45G, GAL3ST1, GAL3ST4, GBGT1, GBP2, GBP5, GDF11, GFOD1, GFPT1, GGNBP2, GGT1, GGT7, GIMAP1, GIMAP7, GINS2, GIT1, GIT2, GJC2, GLE1, GMCL1, GMEB2, GMFG, GNA15, GNAZ, GNB1L, GNG2, GOLGB1, GOLT1A, GON4L, GORAB, GOSR2, GPAT2, GPC1, GPHRB, GPI, GPR137, GPR155, GPR20, GPR35, GPR4, GPRIN2, GPSM1, GRAP, GRIN2D, GRIN3A, GRPEL2, GSTA1, GSTA2, GSTO1, GTF3C6, GUCD1, GUCY1A1, GZMB, H1-2, H2AC19, H2AC8, H2AX, H2BC12, H2BC14, H2BC15, H2BC18, H2BC21, H2BC5, H4C11, H4C12, H4C15, H4C8, H6PD, HADHA, HAMP, HAPLN3, HAUS5, HAUS8, HCFC1R1, HCK, HCST, HDAC9, HEYL, HGF, HHEX, HHLA2, HIC2, HID1, HIGD1B, HILPDA, HK2, HLA-B, HLA-C, HLA-DMA, HLA-DOB, HLA-DRB1, HLA-E, HLA-F, HM13, HMBOX1, HMGN3, HMOX1, HNF1A, HNRNPA3, HNRNPH3, HOMER2, HOMER3, HOXB4, HOXC11, HOXD1, HOXD4, HOXD9, HPS1, HPS5, HRAS, HRCT1, HS3ST1, HS3ST2, HSPA12A, HSPA1L, HSPA6, HSPB2, HTATIP2, HYDIN, IDS, IDUA, IER3, IER5, IER5L, IFI16, IFI27, IFI27L2, IFI30, IFI44, IFIT5, IFNAR2, IFT172, IFT70A, IGSF21, IGSF8, IHH, IKBIP, IKBKE, IL16, IL1RAP, IL22RA1, IL32, IL4R, ILF3, INAFM1, INCA1, ING1, INHA, INO80E, INPP5D, INSC, INTS3, INTU, IRX3, IRX5, ISG15, ISG20, ITGA1, ITGA5, ITGAM, ITGB3BP, IVNS1ABP, JAK2, JAZF1, JMJD1C, JMJD4, JMJD6, JPT1, KATNB1, KATNBL1, KBTBD11, KCNIP4, KCNK12, KCNK3, KCNMA1, KCNN4, KCTD11, KCTD13, KCTD9, KDELR3, KDM4C, KDM6B, KEAP1, KIAA0513, KIAA0825, KIF1B, KIF21B, KIF22, KIF3A, KIF7, KLF6, KLHDC7B, KLHL2, KLHL36, KLHL7, KMT2E, KMT5C, KNOP1, KPNA4, KPTN, KRABD3, KRAS, KRT33B, KRT86, KRTAP19-1, KRTCAP2, L3MBTL2, LAIR2, LAMA4, LAMP2, LAMTOR2, LAPTM5, LARP1B, LAT, LCAT, LDB2, LEPR, LEPROTL1, LGALS1, LGALS9C, LGI4, LIG3, LIG4, LILRB1, LIMK1, LIMK2, LIN37, LIPT1, LMAN1, LMAN2, LMNB2, LMO7, LPAR2, LPAR6, LPCAT1, LPO, LRCH1, LRFN4, LRG1, LRRC23, LRRC4B, LRRC59, LRRC70, LRRC75B, LRRFIP1, LSM14A, LSM2, LST1, LTBP4, LTBR, LTO1, LUC7L, LY6E, LYAR, LZTS1, MACF1, MAFB, MAFK, MAP1A, MAP1S, MAP2K7, MAP3K20, MAP3K6, MAP4K1, MAP4K2, MAP6D1, MAP7D1, MAPK1, MAPRE1, MASP1, MAST4, MBD6, MCAM, MCM2, MCTP2, MCUB, MDFIC, MEA1, MECR, MED25, MED26, MED27, MED8, MEF2A, MEF2D, MESD, MET, METAP1D, METTL13, METTL17, METTL22, METTL26, MIB2, MICA, MICAL3, MICALL1, MIDN, MIF, MIMS2, MINDY2, MIS18A, MITD1, MLEC, MMD, MMP11, MNS1, MOB3A, MON1B, MOV10L1, MPEG1, MPI, MPIG6B, MPV17, MPZL2, MRGBP, MRPL30, MRPL40, MRPL53, MRPL55, MRPS17, MRTO4, MS4A6A, MSN, MSR1, MSX1, MTDH, MTF2, MTMR11, MTX1, MUTYH, MVB12A, MVB12B, MVK, MXD3, MXRA7, MYBBP1A, MYCBP2, MYCL, MYL5, MYLK, MZT2A, MZT2B, NAA38, NAALADL1, NAB1, NACC1, NACC2, NAP1L1, NAXE, NBPF15, NCAM1, NCAPH2, NCK2, NDRG4, NDUFAF3, NDUFB4, NELFA, NELFB, NELFE, NENF, NEU4, NEURL1B, NFATC1, NFATC3, NFKBIE, NFXL1, NHLH1, NIN, NKAP, NKAPD1, NKG7, NLRP1, NMB, NMNAT3, NNMT, NOL3, NOTCH3, NOTCH4, NOVA2, NOXO1, NPDC1, NPEPL1, NPHP3, NPIPB3, NPM1, NR1H2, NR2C2AP, NR2F1, NRARP, NRDC, NRIP2, NRN1L, NRP1, NRP2, NRROS, NSD3, NSMCE1, NSRP1, NTHL1, NUCB2, NUCKS1, NUDT16, NUDT18, NUFIP1, NUPR1, NUTF2, NXNL2, NXT1, OAS1, OAS2, OBSCN, ODF2, OGFOD1, OLFM1, OLFML2A, ORAI1, ORAI3, OSBPL7, OSCP1, OSMR, OTOP3, P2RY2, P3H4, PABIR3, PABPC1L, PABPC4L, PACSIN1, PAF1, PAK2, PAQR4, PARD3, PARP9, PARPBP, PAX2, PBXIP1, PCDH12, PCDHB3, PCDHB4, PCED1A, PCSK4, PCSK6, PCYOX1L, PDCD6, PDCD7, PDE4DIP, PDE7A, PDE9A, PDGFB, PDIA3, PDK3, PDLIM1, PDLIM7, PEA15, PECAM1, PEF1, PELI1, PES1, PEX16, PFDN2, PFDN5, PFKP, PGAM1, PGAM4, PGF, PGGHG, PGPEP1L, PHETA2, PHF19, PHF20L1, PHF3, PHLDA1, PHLDA3, PHLDB3, PHOSPHO2, PHPT1, PHYKPL, PIAS2, PIAS4, PIGF, PIH1D2, PIM3, PIN4, PKD1, PKN3, PLA1A, PLA2G15, PLA2G4C, PLAAT4, PLAC8L1, PLAGL2, PLAT, PLCB4, PLCXD2, PLEKHH3, PLEKHM2, PLIN2, PLK3, PLOD1, PLPP5, PLSCR5, PLVAP, PLXDC1, PLXNA2, PLXNA3, PLXNB2, PLXND1, PML, PMVK, PNCK, POFUT1, POGZ, POLD1, POLD4, POLR1F, POLR2D, POLR2J, POLR3C, POMZP3, POP7, POU2F2, POU5F1, POU5F1B, PPFIBP1, PPIE, PPIG, PPIH, PPIL1, PPP1R12C, PPP1R35, PPP1R3B, PPP1R3C, PPP1R3G, PPP1R9B, PPP2R1B, PRAF2, PRAM1, PRDM15, PRKCI, PRMT2, PROCR, PRPF3, PRPF31, PRR14, PRRC1, PRRX2, PRSS16, PRSS23, PRSS50, PRSS53, PSD4, PSIP1, PSMA2, PSMB10, PSMB9, PSME1, PSME2, PSME3IP1, PSORS1C1, PTAFR, PTBP2, PTEN, PTGS1, PTPN21, PTPN22, PTPRCAP, PTPRF, PTTG1, PTTG1IP, PTTG2, PURB, PWWP2A, PYCARD, PYCR2, PYGO2, QRFPR, QSOX1, R3HDM1, R3HDM4, RAB13, RAB21, RAB24, RAB26, RAB33A, RAB3D, RAB3IL1, RAB3IP, RAB42, RAB6A, RAB6B, RAB9B, RABEP2, RABIF, RABL2A, RABL6, RAC2, RALA, RAMAC, RANBP1, RAP2B, RARRES2, RASAL3, RASEF, RASGRF1, RASIP1, RASL12, RASSF3, RASSF4, RBBP6, RBFOX2, RBM19, RBM39, RBMX2, RBPJ, RBPMS, RBX1, RC3H2, RCC2, RCOR3, RCSD1, RDH14, RELB, RELL1, RELT, REPS2, RGPD2, RGPD3, RGPD4, RGPD6, RGS1, RGS12, RGS14, RGS9, RHBDD3, RHBDF1, RHBDL1, RHOG, RHOQ, RHOT2, RHOU, RHOXF1, RIMBP3B, RIMBP3C, RIOK2, RIOX1, RIT1, RMC1, RMDN3, RMI2, RMND5B, RNASE6, RNASEH1, RNASEH2B, RNASET2, RND3, RNF113A, RNF149, RNF167, RNF181, RNF183, RNF207, RNF208, RNF213, RNF25, RNF44, RNF7, RNFT2, RNLS, RO60, ROBO4, ROM1, ROR2, RPA4, RPF1, RPF2, RPL31, RPL7L1, RPP21, RPS6KA1, RPUSD2, RRAD, RRP1, RSRP1, RTL8B, RTL8C, RUFY3, RXRA, S100A1, S100A11, S100A13, S100A16, S100A3, S100A4, S100PBP, S1PR2, S1PR4, SAC3D1, SACK1H, SACS, SALL3, SAMD10, SAMD4B, SAMHD1, SANBR, SAP25, SAP30, SARM1, SARNP, SCARA3, SCFD2, SCNM1, SCO2, SDC3, SDCCAG8, SDF2L1, SDS, SEC22A, SEC61A2, SEC61G, SELENOM, SELENOT, SELPLG, SEMA4C, SEMA4D, SEMA5B, SEMA6B, SENP6, SEPTIN8, SERBP1, SERINC3, SERP1, SERPINH1, SERTAD2, SEZ6L2, SF3B3, SFSWAP, SFT2D2, SFT2D3, SFXN1, SFXN3, SFXN4, SGF29, SGSH, SH2B2, SH2B3, SH3BGRL3, SH3GL1, SH3PXD2B, SH3TC1, SHFL, SHISA3, SHISA9, SHISAL2A, SHKBP1, SIAH2, SIDT2, SIGLEC1, SIGLEC8, SIKE1, SIRPA, SIRT5, SIRT6, SIT1, SKAP1, SKI, SKP2, SLC22A25, SLC23A2, SLC23A3, SLC25A45, SLC27A1, SLC27A3, SLC28A1, SLC35A2, SLC35A4, SLC35E1, SLC35F6, SLC38A10, SLC39A1, SLC39A11, SLC39A3, SLC52A2, SLC66A3, SLCO3A1, SLX9, SMARCD2, SMCO4, SMIM29, SMIM7, SMUG1, SNAI1, SNAI3, SNAP47, SNORC, SNRNP48, SNRPA, SNRPA1, SNRPE, SNX10, SNX27, SNX8, SOCS1, SOD2, SOHLH1, SOWAHD, SOX17, SOX18, SP100, SP110, SP140, SP3, SPAG16, SPAG4, SPAG8, SPARC, SPATC1L, SPCS3, SPG21, SPG7, SPIN4, SPOCD1, SPRING1, SPRY1, SPRYD4, SRA1, SRD5A1, SRGAP2, SRP72, SRRM2, SRSF11, SSH1, SSR3, ST7L, STAC3, STAMBPL1, STAT1, STBD1, STK32C, STMN3, STOML1, STUB1, STX1B, STXBP4, SUB1, SUFU, SUMO3, SUN2, SURF4, SURF6, SUV39H1, SWI5, SYF2, SYNGR2, SYT13, SYTL2, SYVN1, TAB1, TAF1, TAF5L, TAL2, TAP2, TAPBP, TARP, TBC1D10B, TBC1D2, TBC1D25, TBCC, TBX6, TBXAS1, TC2N, TCEA3, TCEAL8, TCEAL9, TCF25, TECPR1, TEDC2, TEKT1, TENT5A, TERF1, TESK1, TEX29, TF, TFAM, TFDP2, TFPI, TFPT, TGFBI, TGM2, TGOLN2, THAP12, THG1L, THOC6, THYN1, TICAM1, TIGD7, TIMM13, TIMP1, TIPE2, TK1, TLCD2, TLE3, TLNRD1, TLR4, TMBIM1, TMC7, TMCO1, TMCO4, TMED7, TMED9, TMEM121, TMEM125, TMEM127, TMEM132E, TMEM141, TMEM167A, TMEM169, TMEM175, TMEM208, TMEM217, TMEM219, TMEM229B, TMEM268, TMEM37, TMEM45A, TMEM54, TMEM81, TMEM86B, TMEM8B, TMEM91, TMEM92, TMOD2, TMSB10, TMSB15B, TNFRSF10A, TNFRSF14, TNFRSF4, TNFRSF8, TNFSF11, TNFSF12, TNFSF13B, TNK2, TOB2, TOMM20, TOR4A, TPM1, TPM2, TPPP, TPSAB1, TPTE, TPTE2, TRABD, TRADD, TRAF2, TRAPPC2L, TRIAP1, TRIB3, TRIM11, TRIM13, TRIM35, TRIM46, TRIM65, TRMT1, TRO, TRPM2, TRPV2, TSGA13, TSNAX, TSPAN4, TSR3, TSSC4, TTC1, TTLL11, TTYH3, TUBA1A, TUBA1B, TUBA1C, TUBA4A, TUBB6, TULP3, TWF2, TXNDC15, TYROBP, UBAC2, UBAP2L, UBC, UBE2D2, UBE2L6, UBE2S, UBE2T, UBE3B, UBQLNL, UBR1, UCN, UGP2, UNC93B1, UPF2, UPK3BL1, UQCRQ, USB1, USP16, UTS2, VAMP5, VAMP8, VANGL2, VASN, VEGFA, VILL, VMA21, VMA22, VOPP1, VPS13A, VPS18, VPS53, WAC, WASF2, WBP4, WDFY3, WDR11, WDR33, WDR4, WDR41, WDR43, WDR54, WDR70, WIPI2, WTAP, WWOX, XPOT, XRCC5, XYLT2, YDJC, YOD1, YPEL5, YTHDF2, YWHAH, ZBED1, ZBED2, ZBED4, ZBED8, ZBTB2, ZBTB3, ZBTB38, ZBTB42, ZBTB44, ZBTB45, ZBTB6, ZBTB7B, ZBTB9, ZC3H8, ZC3HAV1, ZCCHC10, ZCCHC3, ZCCHC9, ZDHHC12, ZDHHC18, ZDHHC8, ZFP36L2, ZFP41, ZMYND10, ZMYND19, ZNF100, ZNF124, ZNF226, ZNF256, ZNF264, ZNF267, ZNF3, ZNF337, ZNF354A, ZNF383, ZNF394, ZNF395, ZNF414, ZNF430, ZNF462, ZNF469, ZNF48, ZNF514, ZNF518B, ZNF524, ZNF544, ZNF551, ZNF579, ZNF581, ZNF586, ZNF594, ZNF598, ZNF622, ZNF628, ZNF629, ZNF638, ZNF644, ZNF646, ZNF672, ZNF674, ZNF691, ZNF7, ZNF701, ZNF707, ZNF708, ZNF721, ZNF737, ZNF764, ZNF768, ZNF773, ZNF79, ZNF879, ZPR1, ZRANB2, ZRSR2, ZSCAN12, ZSCAN2, ZSWIM1, ZSWIM3, ZXDA

Column: pone.0042377.s012.xls-104T_vs_104N_down-Unnamed_11
Caption: the matched normal tissues, while an average of 1743 mRNAs (range from 1081–2140) down-regulated (**Table S12**)  Differentially Expressed mRNAs.(XLS)  Click here for additional data file
Genes (1388): ABCB1, ABCC11, ABCG4, ABHD14A, ABI1, ABLIM2, ABTB1, ACAA1, ACAA2, ACACB, ACADM, ACAT1, ACBD4, ACBD5, ACKR5, ACMSD, ACOT1, ACOT11, ACOT13, ACOT2, ACP1, ACSF2, ACSL5, ACSM2A, ACSM3, ACTR10, ACTR1A, ACY1, ACY3, ADAMTS10, ADGRL1, ADGRL4, ADH6, ADI1, ADPRHL1, AFAP1L1, AGA, AGO1, AGO2, AGPAT1, AGPAT2, AGXT, AGXT2, AHCY, AIF1, AIG1, AIMP2, AIPL1, AKIRIN1, AKIRIN2, AKR1A1, AKR7A3, AKR7L, ALAD, ALB, ALDH16A1, ALDH1B1, ALDH2, ALDH3B1, ALDH4A1, ALDH6A1, ALDH7A1, ALDH8A1, ALDOA, ALDOB, ALG5, ALOX5, ALOX5AP, AMBP, AMMECR1, AMN, ANAPC5, ANKMY2, ANKRD2, ANKRD9, ANKS1B, ANO10, ANXA11, ANXA7, ANXA9, AOPEP, AP1M2, AP2A1, APCDD1, APCDD1L, APLP1, APOA1, APOC2, APOD, APOE, APOM, AQP10, AQP11, AQP6, ARCN1, ARF3, ARF4, ARHGEF3, ARL4D, ARL6IP6, ARL9, ARMC10, ARMH4, ARPC2, ARPC4, ARSL, ART3, ARTN, ASAH1, ASAP2, ASB13, ASB8, ASB9, ASGR2, ASIC3, ASL, ASMTL, ASPNAT, ASRGL1, ATAD1, ATAD2, ATG13, ATP1B3, ATP23, ATP2A1, ATP5F1A, ATP5F1B, ATP5F1C, ATP5MC3, ATP5PF, ATP5PO, ATP6AP1, ATP6V0B, ATP6V1D, ATP6V1E1, ATPAF1, ATPAF2, ATRAID, ATXN2L, AUH, AZGP1, AZI2, B3GALNT1, B4GALNT1, BACE1, BACE2, BACH1, BAG1, BAMBI, BBS2, BCAM, BCKDHB, BCL11A, BCLAF1, BCOR, BECN1, BICDL1, BIN1, BLNK, BMF, BOK, BRD2, BRK1, BRWD1, BST1, BTBD1, BTF3, BTG1, C16orf89, C17orf78, C1GALT1C1, C1QBP, C1QTNF3, C1QTNF6, C1orf53, C1orf94, CA2, CACNA1G, CACNB4, CADM1, CAMK2G, CAMTA2, CAND2, CANX, CAPN3, CAPZA2, CASZ1, CATSPERD, CAV1, CBR1, CBX3, CCDC160, CCDC50, CCDC70, CCL19, CCL2, CCL21, CCN2, CCN4, CCNC, CCNDBP1, CCNI, CCNK, CCNT2, CCR9, CCT2, CCT7, CCT8, CD14, CD163, CD164, CD33, CD34, CD58, CD59, CD9, CDC42EP3, CDH16, CDH23, CDIN1, CDK4, CDK5R2, CDKL2, CDS1, CEACAM1, CEACAM3, CELA3A, CELF3, CELF6, CEP15, CEP295, CERS2, CGB5, CGRRF1, CHAC1, CHAC2, CHCHD2, CHGB, CHMP2B, CHMP5, CHUK, CIAO1, CIAO2A, CIBAR1, CINP, CIRBP, CITED2, CIZ1, CKB, CKM, CKS1B, CLASP2, CLCN7, CLCNKA, CLDN10, CLDN6, CLDN9, CLEC3B, CLNS1A, CLOCK, CLPX, CLTRN, CLU, CLYBL, CMBL, CMC1, CMTM3, CMTM8, CNBP, CNPY3, CNR1, COASY, COBLL1, COL18A1, COL4A3, COL4A5, COL7A1, COL8A1, COMMD10, COMMD3, COMMD8, COPRS, COPS2, COPS5, COQ8B, COX5A, COX7A2, COXFA4, CPNE2, CPSF6, CPT1B, CRADD, CRB3, CREG1, CRLF1, CRY2, CRYAA, CRYL1, CSDC2, CSNK1A1, CSPG5, CST6, CTBP2, CTBS, CTSA, CTSC, CTSH, CTSL, CXCL12, CYB5A, CYC1, CYP17A1, CYP19A1, CYP1B1, CYP2E1, CYP4A22, CYP4F11, CYP4V2, CYS1, DACH1, DAZAP2, DAZL, DCAKD, DCN, DCTN2, DCXR, DDB1, DDR1, DDX1, DDX24, DDX47, DECR1, DEFB1, DEFB128, DEFB136, DEGS2, DENND6B, DGKA, DGKD, DGLUCY, DHDH, DHRS4, DHRS4L2, DHRS7, DIPK1B, DIRAS1, DIRAS3, DLD, DLEC1, DLGAP3, DMAC2, DMAC2L, DMD, DMTN, DNAAF9, DNAJB5, DNAJC25-GNG10, DNASE1, DNASE1L3, DOHH, DPM1, DPP6, DPP8, DPY19L3, DR1, DRC8, DSN1, DUSP12, DUSP15, DUSP6, DYRK2, DYRK3, EAPP, ECHDC1, ECHS1, EDAR, EDARADD, EEF1B2, EEF1G, EFHD1, EGF, EGR3, EHD3, EIF1AY, EIF2B1, EIF3E, EIF3H, EIF3L, EIF3M, EIF4A2, EIF4A3, EIF4G2, EIF5, EIF5AL1, ELK3, ELOB, ELP1, ELP4, EMC6, EMCN, EMILIN1, EMX1, ENDOG, ENPP5, EPHX2, EPM2A, ERG28, ERGIC3, ERICH4, ERP27, ESAM, ESD, ESPL1, ESRRG, ETFA, ETS1, EVL, EVPL, F2, FAABTP, FAAH, FABP6, FAIM, FAM149A, FAM162B, FAM171A1, FAM181B, FAM216A, FAM3A, FAM43B, FBLN1, FCGR2B, FCN3, FDFT1, FDPS, FEZ2, FGFRL1, FGL2, FH, FIG4, FKBP2, FKBP7, FLRT2, FMO4, FMOD, FOLH1, FOLR1, FOLR3, FOS, FOXC1, FOXD1, FOXJ1, FOXJ2, FOXJ3, FOXN4, FRS2, FSCN3, FTL, FUCA1, FUOM, FXYD1, FXYD2, FYN, G0S2, GABARAPL2, GABBR1, GADD45A, GALNT18, GALNT8, GAS1, GATB, GBE1, GC, GCAT, GCLM, GCOM1, GDE1, GDI2, GET3, GFM2, GFRAL, GGA1, GGACT, GGH, GGT5, GH1, GH2, GHITM, GINM1, GK, GKN1, GLRA2, GLS, GLTP, GLUD2, GLYATL1, GMPR, GMPR2, GNAS, GNG10, GNG12, GNPDA1, GNPDA2, GNRH2, GOLGA4, GOT1, GP2, GP6, GPHRB, GPM6B, GPN3, GPNMB, GPR153, GPR160, GPR3, GPT2, GPX3, GRHPR, GRIN2A, GRTP1, GSDME, GSTA4, GSTM3, GSTM4, GSTM5, GSTO2, GSTZ1, GTF2A1, GTF2A2, GTF2H2, GTF2IRD1, GYG1, GYPA, GYPC, H4C16, HACD1, HACD3, HADH, HAL, HAND1, HAT1, HCFC1R1, HDAC1, HDAC10, HDGF, HEBP1, HECTD1, HES7, HEXB, HFM1, HGD, HGS, HIBADH, HIF3A, HJV, HMGB2, HMGCS2, HNF4A, HNRNPC, HOGA1, HOMEZ, HOXB9, HOXC4, HOXC6, HOXD10, HOXD8, HPRT1, HRC, HSD11B2, HSD17B11, HSD17B4, HSP90AB1, HSPA2, HSPA8, HSPB1, HSPB7, HTR3A, HYKK, IARS2, ID1, IDH3A, IFT22, IFT88, IGFBP2, IGFBP7, IGLL1, IGLL5, IKZF2, IL17RC, IL18BP, IL27RA, IL2RG, IL33R, IL4I1, IL5RA, ILF2, ILK, IMMP2L, IMPDH1, INA, INCA1, INPP5A, INTS10, INTS13, INTS14, INTS8, IP6K2, IP6K3, IQCH, IQCN, IRGM, ISCU, ITFG1, ITGB3, ITM2B, ITM2C, ITPRIPL1, JDP2, JKAMP, JPH4, JRK, KANSL1L, KATNA1, KCNE5, KCNH2, KCNH6, KCNJ15, KCNK13, KCNK16, KCNK17, KCNMB4, KGD4, KHK, KIF9, KIFBP, KL, KLHDC1, KLHDC2, KLHDC3, KLHDC7A, KLHL22, KLHL33, KLK11, KLK3, KRT14, KRT32, KRT7, KRT72, KRTAP1-3, KRTAP10-10, KRTAP19-8, KTN1, KXD1, KYNU, LACTB2, LAMP2, LAMTOR3, LAMTOR5, LANCL2, LAPTM4A, LAPTM4B, LCN2, LDB3, LDHB, LEF1, LEPROT, LGALS3BP, LGMN, LHX6, LILRB1, LIMK2, LIPC, LLGL2, LMBRD1, LMTK3, LMX1B, LOXL1, LRP3, LRP8, LRRC3B, LSM1, LTB4R, LXN, LY6G6C, LY6H, LYPD6B, LYPLA1, LZTFL1, MAB21L2, MAGEB4, MAL, MAMSTR, MANBAL, MAP6, MAP7D2, MAPK8, MAPK8IP2, MARCHF2, MARCHF5, MARCHF8, MARK3, MASP1, MAT2B, MATCAP2, MAX, MBIP, MCCC1, MCCD1, MCEE, MCPH1, MCRIP1, MCRS1, MCUR1, MDFI, MDH1, MDH2, ME2, MED30, MEGF11, MEIS2, MEPCE, METAP2, METTL23, METTL5, METTL9, MFAP3L, MFAP4, MGP, MICU2, MIEF2, MINDY1, MINDY3, MKRN2, MMAB, MMADHC, MMP16, MMP7, MNAT1, MOB1A, MORF4L2, MORN4, MOSPD3, MPC1, MPC2, MPIG6B, MPP1, MRFAP1, MRPL15, MRPL16, MRPL3, MRPL33, MRPL43, MRPS11, MRPS12, MRPS15, MRPS23, MRPS25, MRPS28, MRPS31, MRPS35, MRPS7, MSH5, MSRA, MST1, MT1B, MT1E, MT1F, MT1G, MT1H, MT1X, MT2A, MTCH2, MTHFD1, MTHFS, MTMR14, MTURN, MTX1, MYADM, MYL12B, MYL3, MYO1D, MYO5A, MYO9A, MYOM1, MYOZ1, NAA20, NAAA, NAE1, NAGS, NAPRT, NARS1, NAV2, NBEAL1, NCAN, NCCRP1, NCKAP1, NCOA1, NDEL1, NDFIP1, NDFIP2, NDN, NDUFA10, NDUFA11, NDUFAF3, NDUFAF4, NDUFB2, NDUFB5, NDUFB6, NDUFV2, NEDD8, NEFH, NEFL, NFATC4, NGRN, NHERF2, NHLRC4, NHSL3, NIPSNAP3A, NIT2, NKAPL, NKD2, NKX3-1, NOA1, NOL6, NOS1AP, NOX4, NPM2, NPRL2, NPY5R, NQO1, NQO2, NR2F2, NRG1, NSD1, NSMCE2, NSUN5, NTMT1, NTRK2, NUDCD2, NUDT6, NUTM2G, NXPE2, OAT, OGG1, OLIG1, OMP, OR10G2, OR13H1, OR2A1, OR2T6, OR4K17, OR51T1, OR5AP2, OR5K3, OSGIN1, OSR1, OSR2, OXA1L, P3H2, P4HTM, PAIP1, PALM, PALS1, PANX2, PARP3, PAWR, PAX4, PAX7, PAX8, PBLD, PCBD1, PCBP2, PCBP3, PCCA, PCCB, PCDHA5, PCDHB5, PCK1, PCK2, PCMT1, PCP4, PCP4L1, PCSK1N, PDCD2L, PDE4DIP, PDHA1, PDHB, PDLIM2, PDSS1, PDXK, PDZK1, PEBP4, PEMT, PEPD, PEX13, PEX19, PEX2, PEX7, PFKFB1, PGD, PGM1, PGR, PGRMC1, PHB1, PHOSPHO1, PHYHD1, PI16, PIBF1, PICALM, PICK1, PIGH, PIGQ, PIGY, PIP5K1B, PIR, PITPNC1, PKHD1L1, PKP4, PLA2R1, PLBD1, PLCZ1, PLD1, PLEKHA4, PLEKHG5, PLEKHG7, PLEKHJ1, PLGRKT, PLIN3, PLIN4, PLIN5, PLLP, PLPP3, PLRG1, PNP, PODXL, POLDIP3, POLL, POLR2I, POLR3B, POP4, POSTN, POU6F2, PPA1, PPA2, PPCS, PPFIBP2, PPHLN1, PPIF, PPIP5K1, PPM1B, PPP1CA, PPP1R14D, PPP1R18, PPP1R8, PPP2CA, PPP2R2A, PPP2R2B, PPP4R4, PRAMEF8, PRDM14, PRDM15, PRDX1, PRDX3, PRELP, PRKCB, PRKCSH, PRKD2, PRLHR, PROM2, PRPSAP1, PRR13, PRR15, PRR15L, PRRG2, PRSS54, PRTFDC1, PSMA5, PSMB8, PSMC4, PSMD11, PSMD14, PSMD6, PSME3, PSMG1, PSTK, PTCD3, PTGDS, PTGER1, PTGER2, PTGER3, PTGES, PTGS1, PTK2B, PTPN6, PTPRO, PTPRS, PXMP2, RAB18, RAB5C, RABL2B, RAD54L, RAF1, RAMP1, RAMP2, RANBP3L, RAPSN, RARA, RASD1, RASGRP2, RBBP7, RBFA, RBM18, RBM20, RBM38, RBM47, RBP4, RBP7, RCAN1, RCN2, RDH11, REEP6, REG3G, REG4, RELL2, REPIN1, RERG, REXO2, RFX2, RGS7, RHBDD2, RHCG, RHOC, RHOT1, RIDA, RIMBP2, RNASE1, RNF144A, RNF180, RNF214, RNH1, ROBO1, RPA2, RPL14, RPL17, RPL32, RPL36, RPN2, RPS12, RPS4Y1, RPSA, RPUSD3, RREB1, RTCB, RTN3, RTN4, RUFY1, RUNX2, S100A9, SAMSN1, SARAF, SAT1, SAT2, SAV1, SBDS, SCARF2, SCP2, SCPEP1, SCRN1, SDHAF3, SDHB, SDHC, SDHD, SDR39U1, SDSL, SELENBP1, SELENOF, SEMG1, SERAC1, SERINC1, SERPINA1, SERPINA3, SERPINE1, SFT2D1, SFTA2, SGCB, SGK1, SGMS1, SH2B1, SH2D2A, SH3BGRL, SH3YL1, SHH, SHMT1, SHMT2, SIN3A, SIRPG, SIX2, SKA2, SKIC8, SKP1, SLBP, SLC13A1, SLC17A2, SLC17A3, SLC22A1, SLC22A13, SLC22A6, SLC22A8, SLC24A4, SLC25A11, SLC25A28, SLC25A29, SLC25A3, SLC25A33, SLC25A39, SLC25A4, SLC25A5, SLC25A6, SLC26A11, SLC26A6, SLC27A2, SLC27A6, SLC34A1, SLC38A12, SLC44A1, SLC47A2, SLC4A1, SLC4A3, SLC5A10, SLC5A3, SLC6A18, SLC6A20, SLC6A5, SLC6A9, SLC7A7, SLPI, SMAD3, SMAGP, SMARCC2, SMARCD3, SMDT1, SMIM11, SMIM14, SMIM15, SMIM19, SMIM29, SMPD1, SMYD1, SNAPC5, SNRPC, SNRPN, SNX2, SNX3, SNX5, SNX6, SOWAHA, SOX6, SP1, SPAG11B, SPAG16, SPATA22, SPATS1, SPCS1, SPG11, SPG21, SPIC, SPINT1, SPINT2, SPN, SPNS2, SPOCK2, SPOPL, SPP1, SPPL2A, SPRR1B, SPTB, SRGN, SRSF1, SRSF10, SRSF5, SSBP2, SSBP4, SSC5D, SSPN, ST3GAL4, ST7, STAC, STAMBP, STARD10, STAT6, STAU1, STEAP1, STOML2, STON1, STS, STX18, SUCLA2, SUCLG1, SUCLG2, SUCNR1, SUDS3, SULF1, SULT1A3, SUMO1, SUN5, SUSD3, SYAP1, SYBU, SYN2, SYNGR1, SYT2, SZT2, TACC2, TACO1, TACSTD2, TAF6, TAMM41, TAPBP, TAS2R40, TBX5, TBXA2R, TCF21, TCIM, TCP1, TDRD3, TDRD7, TECR, TEF, TENT5B, TFB1M, TFB2M, TFEB, TGFB2, THOC7, TIMM23, TIPE3, TIRAP, TJP2, TLE2, TLE5, TLK2, TM4SF1, TM7SF2, TMA7, TMBIM4, TMC4, TMCC1, TMCC2, TMEM106C, TMEM115, TMEM14B, TMEM14C, TMEM150A, TMEM174, TMEM176B, TMEM178A, TMEM222, TMEM230, TMEM231, TMEM242, TMEM255A, TMEM33, TMEM44, TMEM45B, TMEM59, TMEM63B, TMEM68, TMEM8B, TMPRSS4, TMSB15A, TMX2, TNFSF13, TNFSF4, TNNC1, TNS2, TOM1L1, TOMM70, TPD52L1, TPMT, TPO, TREH, TRIM6, TRMT10A, TRMT61B, TSFM, TSG101, TSGA10, TSPAN1, TSPAN2, TSPAN3, TSPAN6, TST, TSTD1, TTC36, TTC9B, TTYH2, TXLNG, TXNDC12, TXNDC9, TXNL1, TYMS, TYRO3, UBA2, UBAC2, UBB, UBE2A, UBE2D1, UBE2D3, UBE2D4, UBE2E2, UBE2E3, UBE2G1, UBE2I, UBE2J1, UBE2R2, UCHL1, UGT2A1, UGT2B10, UGT2B7, UNC119, UNC50, UPK1A, UQCRC1, UQCRC2, UQCRFS1, UQCRHL, USP42, UTP23, UTP4, UXT, VEGFC, VRK3, VSIG4, VSTM2L, VTN, WAS, WASHC2C, WDR1, WFDC1, WFDC2, WIPF3, WSCD2, WTIP, WWC1, WWTR1, XPNPEP2, XPO1, XRCC1, XRCC6, YBX1, YEATS4, YIF1A, YIPF4, YWHAB, ZBED8L, ZBTB16, ZBTB8B, ZC3H14, ZC3H15, ZC4H2, ZDHHC16, ZDHHC4, ZFPM1, ZFTRAF1, ZFYVE21, ZG16, ZGLP1, ZNF135, ZNF205, ZNF276, ZNF384, ZNF440, ZNF503, ZNF521, ZNF557, ZNF561, ZNF569, ZNF580, ZNF582, ZNF596, ZNF644, ZNF652, ZNF688, ZNF750, ZNF843, ZNG1A, ZNHIT3, ZNRF2
